Gene lists read by software from the paper's tables and supplementary files (Rummagene). Names were converted to human gene symbols, whatever the organism studied; row order is not kept.

Genes (16): BEST3, CDH12, CHRNA3, CHRNA5, CYRIB, EEFSEC, FAM13A, FAT3, GSTCD, INTS12, KLHL20, MGLL, PDE4D, PRUNE2, RUVBL1, SHC4
Column: 41467_2021_22889_MOESM4_ESM.xlsx-Figure_7-gene

Paper: PMC8149672
